Paper: PMC11721647
Gene lists read by software from the paper's tables and supplementary files (Rummagene). Names were converted to human gene symbols, whatever the organism studied; row order is not kept.

Column: 44298_2024_27_MOESM2_ESM.xlsx-DEG_responder_vs_non-responder-upregulated_2_log2_Fold_Change
Genes (177): ACHE, ACRBP, ADAM8, ADGRE1, AIF1, ALOX5, C1QTNF1, C3AR1, CADM1, CASP5, CCDC170, CCL13, CCL18, CCL2, CCL5, CD14, CD163, CD163L1, CD209, CD300E, CD300H, CD38, CD70, CD80, CD93, CDRT4, CEACAM19, CEACAM4, CFD, CFH, CHST2, CIITA, CLEC10A, CLEC4A, CLEC4D, CLEC4E, CLEC5A, CMKLR1, CRISPLD2, CYP3A5, DLEU7, DLL1, EFEMP2, ETV5, FCGR2A, FCGR3A, FJX1, FPR2, FZD2, GAL3ST4, GAPT, GCH1, GHRL, GIMAP6, GIMAP8, GLIS3, GLTPD2, GOLGA8Q, GPR132, GPR82, GPR84, HLA-DOA, HLA-DQA1, HLA-DQB1, HLA-DRB1, HPSE, HS3ST1, HTR7, ICAM1, IGFN1, IGSF21, IL32, IL4I1, ITGA4, JAK3, KCNMB1, KSR1, LILRA1, LILRA5, LILRB2, LILRB5, LIN7A, LOC102723750, LOC107986675, LOC107987292, LOC112267855, LOC124900992, LRRC25, LRRC38, LTBP2, MARCKS, MEF2C, MEFV, MERTK, MFAP5, MMP14, MMP2, MN1, MPEG1, MS4A6A, MYEOV, MYO1G, MYO7A, NBPF8, NDP, NFKBIZ, NHS, NKG7, NLRP3, NOD2, NOTCH2NLR, NT5DC4, NT5E, OLFML2B, OSM, P2RY6, PADI2, PDE4B, PDPN, PGGHG, PID1, PLAU, PLEKHA7, PLEKHG3, PLEKHH3, PLTP, PMP22, PROB1, PTAFR, PTGIR, RASAL3, RHOH, RNASE2, S100A8, S100B, SAMSN1, SCN1B, SELL, SEMA4A, SEMA4B, SERPINA1, SERPINB9, SERPINF1, SIGLEC5, SLA, SLAMF1, SLC39A8, SMPDL3A, SORL1, SPACA6, ST8SIA4, STING1, STK32B, SYT1, SYT17, TCF4, TGFBI, TGM3, THBD, TLR2, TMIGD3, TMOD2, TNFRSF6B, TNFRSF9, TPBGL, TPSB2, TPSD1, TREM1, TREML2, TXLNB, UTS2B, VCAN, VMO1, VSIG4, WDR17, WDR54, ZNF467

Column: 44298_2024_27_MOESM2_ESM.xlsx-DEG_responder_vs_non-responder-downregulated_2_log2_Fold_Change
Genes (112): ABCB11, ABCG2, ADORA1, AMOTL1, ANGPT4, ANKRD13B, ANKS6, ARHGEF28, ARHGEF5, ATP9A, BEX2, BMX, BRSK2, C1orf115, CAMK2B, CCDC85C, COCH, COL13A1, CTSV, CYGB, DDO, DEGS2, DHRS9, DNAJB13, DOK4, DTX1, EGFL7, ELF5, EPS8L2, F2RL1, FOLR1, FOLR3, GFI1, GPA33, GPC1, GPC3, GPD1, GPR137C, GPR3, HES2, HILPDA, ID1, IGFL2, INSYN2A, KCNA10, KRT1, KRT4, KRT78, KRT79, KY, LOC107987545, LOC124900867, LOC124905331, MGAT3, MME, MTUS1, NID2, NIPAL1, NMB, NPAS2, OR2A7, OVOL1, OXT, P2RX5, PCARE, PDE6G, PHGDH, PLS1, PODXL, PROC, PSAT1, PTPRU, PWP2, RAB38, RAMP1, RAPGEF3, RASD1, RBP4, RGL3, RSPO4, S100A13, S100P, SCN11A, SCUBE2, SEMA3G, SLC16A14, SLC16A8, SLC35G2, SLC51B, SMAD6, SNAI3, SNCAIP, SPINK1, SPON2, SULT1C2, SYTL1, TCF7, TDRD3, TIPE3, TLCD4, TMEM52, TNK1, TRIM54, TRNP1, TTC22, VLDLR, VSTM2L, VWA5A, VWA7, WFIKKN2, ZBTB7C, ZDHHC19
